Source: Rummagene, which extracts columns of genes from supplementary tables. Genes are given as human symbols even where the study used another organism, and not in the table's order.

Genes (20): BCL2L1, BCL2L2, BCL7A, CASP14, CD4, FAS, FCGR2A, IKBKB, IL10RB, IL9, JAK3, LIG4, PRKDC, RIPK1, TNFRSF17, TNFRSF9, TNFSF8, TRAF5, TRAF6, WRN
Column: v1.xml-Table_2-Genes

Genes (15): BCL2, BCL2L1, BCL2L11, BCL7A, CD28, FAS, IL10RB, IL9, JAK3, NBN, PRKDC, RIPK1, TNFRSF10C, TNFRSF9, WRN
Column: v1.xml-Table_3-Gene

Genes (21): BCL2, BCL2L1, BCL2L11, BCL2L2, BCL7A, CASP14, CD4, FAS, IL10RB, IL9, JAK3, LIG4, NBN, PRKDC, RIPK1, TNFRSF17, TNFRSF1A, TNFRSF9, TNFSF8, TRAF6, WRN
Column: v1.xml-Table_4-Gene

Paper: PMC2767393
